Paper: PMC7907373
Source: Rummagene, which extracts columns of genes from supplementary tables. Genes are given as human symbols even where the study used another organism, and not in the table's order.

Column: 41598_2021_83892_MOESM6_ESM.xlsx-Table_3A-APP_and_Tau_network_from_the_Amyloid_Interactome
Caption: not mapped to any C. elegans protein, while APL-1 and PTL-1 were aligned with RNF**3**  Supplementary Table 3
Genes (50): A2M, ABL1, ACTB, ADAM17, APBA1, APBB1, APBB2, APOE, APP, CASP3, CASP6, CRYAB, DLG4, DNAH1, EGFR, EXOC6, FLOT1, GFAP, GNAO1, HSD17B10, HSP90AA1, IFIT3, JUN, MAP3K5, MAPT, MARK4, MDM2, MED12, MED4, MYH9, NEFL, NF1, NGFR, NUMB, PASK, PDIA3, PIN1, PPIA, PSEN1, PSEN2, SHC1, SNCA, SPTAN1, TAF9, TIRAP, TMEM216, TP53BP2, UCHL1, XRCC3, YWHAZ

Column: 41598_2021_83892_MOESM6_ESM.xlsx-Table_3B-APP_and_Tau_network_from_the_Amyloid_Interactome; 41598_2021_83892_MOESM6_ESM.xlsx-Table_3D-APP_and_Tau_network_from_the_Amyloid_Interactome
Caption: not mapped to any C. elegans protein, while APL-1 and PTL-1 were aligned with RNF**3**  Supplementary Table 3
Genes (51): A2M, ACTB, ADAM17, AP1M2, APBA1, APBB1, APBB2, APP, CALR, CASP6, CAT, CDC37, CHRNA7, CRYAB, DNM1, EGFR, EXOC6, FLOT1, FOS, GRB2, GSK3A, GTF2F2, HSP90AA1, HSPA8, JUN, MAP3K5, MAPT, MARK4, MAST1, MDM2, MED12, MED4, MYH9, NF1, NSF, NUMB, PCBD1, PDIA3, PIN1, PSEN1, PSEN2, SHC1, SLC40A1, SPTAN1, STXBP1, TAF9, TIRAP, TMEM216, TPD52L2, UCHL1, YWHAZ

Column: 41598_2021_83892_MOESM6_ESM.xlsx-Table_3C-APP_and_Tau_network_from_the_Amyloid_Interactome
Caption: not mapped to any C. elegans protein, while APL-1 and PTL-1 were aligned with RNF**3**  Supplementary Table 3
Genes (50): A2M, ABL1, AP1M2, APBB1, APBB2, APOE, APP, BACE1, CALR, CASP6, CBFB, CDC37, CRYAB, DLG4, DNM1, EGFR, EXOC6, FLOT1, FOS, GFAP, GRB2, HSP90AA1, IFIT3, JUN, MAP3K5, MAPT, MARK3, MARK4, MAST1, MDM2, MED12, MED4, NEFL, NF1, NUMB, PASK, PDIA3, PGAM1, PIN1, PPIA, PSEN1, PSEN2, SNCA, TAF9, TIRAP, TMEM216, TP53BP2, TUBB, UCHL1, YWHAZ

Column: 41598_2021_83892_MOESM6_ESM.xlsx-Table_3E-APP_and_Tau_network_from_the_Amyloid_Interactome
Caption: not mapped to any C. elegans protein, while APL-1 and PTL-1 were aligned with RNF**3**  Supplementary Table 3
Genes (50): ABL1, ACTB, AP1M2, APBA1, APBB1, APOE, CALR, CASP3, CASP6, CAT, CDC37, CHRNA7, CRYAB, CTSD, DNM1, EGFR, EXOC6, FLOT1, FOS, GRB2, GSK3A, GTF2F2, HSP90AA1, HSPA8, IFIT3, MAP3K5, MAST1, MDM2, MED12, MED4, MYH9, NF1, NSF, PCBD1, PDIA3, PGAM1, PIN1, PSEN1, PSEN2, RNF32, SHC1, SPTAN1, STXBP1, TAF9, TGFB1, TIRAP, TMEM216, TPD52L2, TUBB, YWHAZ

Column: 41598_2021_83892_MOESM6_ESM.xlsx-Table_3F-APP_and_Tau_network_from_the_Amyloid_Interactome
Caption: not mapped to any C. elegans protein, while APL-1 and PTL-1 were aligned with RNF**3**  Supplementary Table 3
Genes (50): ABL1, ACTB, AP1M2, APBA1, APBB2, APBB3, APOE, CALR, CASP6, CAT, CDC37, CHRNA7, CRYAB, CTSD, DNM1, EGFR, EXOC6, FLOT1, FOS, GNAO1, GRB2, GSK3A, GTF2F2, HSP90AA1, HSPA8, MAP3K5, MDM2, MED12, MED4, MYH9, NF1, NSF, PCBD1, PDIA3, PGAM1, PIN1, PRAM1, PSEN1, PSEN2, RNF32, SHC1, SPTAN1, STXBP1, TAF9, TGFB2, TIRAP, TPD52L2, TUBB, UCHL1, YWHAZ

Column: 41598_2021_83892_MOESM6_ESM.xlsx-Table_3G-APP_and_Tau_network_from_the_Amyloid_Interactome
Caption: not mapped to any C. elegans protein, while APL-1 and PTL-1 were aligned with RNF**3**  Supplementary Table 3
Genes (49): ABL1, ACTB, AP1M2, APOE, APP, BACE1, CALR, CASP3, CASP6, CAT, CDC37, CHRNA7, CRYAB, CTSD, DLG4, EGFR, EXOC6, FLOT1, GNAO1, GRB2, GSK3A, GTF2F2, HSPA8, IFIT3, MAP3K5, MARK3, MARK4, MDM2, MED12, MED4, NF1, NSF, NUMB, PASK, PCBD1, PDIA3, PIN1, PRAM1, PSEN1, RNF32, SHC1, SPTAN1, STXBP1, TAF9, TGFB1, TGFB2, TIRAP, TPD52L2, XRCC3

Column: 41598_2021_83892_MOESM6_ESM.xlsx-Table_3H-APP_and_Tau_network_from_the_Amyloid_Interactome
Caption: not mapped to any C. elegans protein, while APL-1 and PTL-1 were aligned with RNF**3**  Supplementary Table 3
Genes (50): A2M, ACTB, ADAM17, AP1M2, APBA1, APBB1, APBB2, APOE, APP, CALR, CAT, CDC37, CHRNA7, CRYAB, DNM1, EGFR, EXOC6, FLOT1, FOS, GRB2, GSK3A, GTF2F2, HSP90AA1, HSPA8, MAP3K5, MAPT, MAST1, MDM2, MED12, MED4, MYH9, NF1, NSF, NUMB, PASK, PDIA3, PSEN1, PSEN2, SHC1, SNCA, SPTAN1, STXBP1, TAF9, TIRAP, TMEM216, TP53BP2, TPD52L2, TUBB, UCHL1, YWHAZ

Column: 41598_2021_83892_MOESM6_ESM.xlsx-Table_3I-APP_and_Tau_network_from_the_Amyloid_Interactome
Caption: not mapped to any C. elegans protein, while APL-1 and PTL-1 were aligned with RNF**3**  Supplementary Table 3
Genes (49): A2M, ABL1, ACTB, AP1M2, APBB1, APBB2, APOE, APP, CALR, CASP3, CASP6, CAT, CDC37, CRYAB, CTSD, DLG4, DNM1, EGFR, EXOC6, FLOT1, GRB2, GSK3A, HSD17B10, HSP90AA1, HSPA8, MAP3K5, MARK4, MAST1, MDM2, MED12, MED4, MYH9, NF1, NGFR, NSF, NUMB, PCBD1, PDIA3, PIN1, PSEN1, SNCA, SPTAN1, TAF9, TGFB2, TIRAP, TP53BP2, TUBB, XRCC3, YWHAZ

Column: 41598_2021_83892_MOESM6_ESM.xlsx-Table_3J-APP_and_Tau_network_from_the_Amyloid_Interactome
Caption: not mapped to any C. elegans protein, while APL-1 and PTL-1 were aligned with RNF**3**  Supplementary Table 3
Genes (51): A2M, ACTB, AP1M2, APBA1, APBB1, APOE, APP, BACE1, CALR, CASP3, CASP6, CAT, CDC37, CRYAB, CTSD, DLG4, DNM1, EGFR, EXOC6, FLOT1, GRB2, HSP90AA1, HSPA8, IFIT3, MAP3K5, MAPT, MAST1, MDM2, MED12, MED4, MYH9, NSF, NUMB, PASK, PCBD1, PDIA3, PGAM1, PPIA, PSEN1, PSEN2, SHC1, SNCA, SPTAN1, STXBP1, TGFB1, TGFB2, TP53BP2, TPD52L2, TUBB, XRCC3, YWHAZ

Column: 41598_2021_83892_MOESM6_ESM.xlsx-Table_3K-APL-1_and_PTL-1_network_from_STRING
Caption: not mapped to any C. elegans protein, while APL-1 and PTL-1 were aligned with RNF**3**  Supplementary Table 3
Genes (61): ACTN3, ACTN4, ADAM10, ADAM17, ALDOB, ALDOC, APBA2, APBB2, APH1B, APP, BIN1, CALU, CANX, CDK5, CLGN, DNAJC3, F2, FAM20C, FBN1, FERMT3, FUCA2, HSP90B1, KIF1B, KLC1, KLC4, LAMB1, LAMB2, MAPK8IP1, MAPT, METAP2, NAE1, NCSTN, NUCB2, OLA1, P4HB, PDIA6, PLAT, PNCK, PRKACA, PRKCSH, PRKX, PSEN1, PSEN2, PSENEN, PTPA, RCN1, SDC2, SERPINA5, SERPINB6, SERPINB8, SERPINE1, SERPINE2, SERPINI1, SERPINI2, SPARC, TOR1B, TUBA3E, TUBB4A, VAC14, YWHAB, YWHAZ

Column: 41598_2021_83892_MOESM6_ESM.xlsx-Table_3L-Unnamed_1; 41598_2021_83892_MOESM7_ESM.xlsx-Table_4A-Unnamed_3
Caption: not mapped to any C. elegans protein, while APL-1 and PTL-1 were aligned with RNF**3**  Supplementary Table 3
Genes (82): A2M, ADAM10, ADORA1, AGER, ALB, APBA1, APBA2, APBB1, APBB2, APLP2, APOA1, APOB, APOE, APP, BACE1, BDKRB2, C3, CAMK2A, CAMK2B, CAPN1, CAPN2, CASP3, CASP6, CASP8, CCR2, CDH2, CDK5, CDK5R1, CP, CST3, CX3CL1, CX3CR1, DRD2, EGF, F2, FAM20C, FN1, FOXO3, GABBR1, GAPDH, GCG, GGA1, GGA2, GPC1, GRM5, GRM8, GSK3B, GSN, HSP90B1, HSPG2, IGF2, IL6, ITM2B, KNG1, MAPK1, MAPK10, MAPK12, MAPK13, MAPK3, MAPK8, MAPT, MARK2, MXRA8, NAE1, NCSTN, NGFR, NUCB1, P4HB, PLG, PSEN1, PSEN2, PTPA, RELA, S100B, SORL1, TGFB2, TGOLN2, THBS1, TNFRSF21, TTR, TUBA1B, VEGFA

Column: 41598_2021_83892_MOESM4_ESM.xlsx-Table_1A-Unnamed_1; 41598_2021_83892_MOESM4_ESM.xlsx-Table_1B-Unnamed_1
Caption: similarity was calculated and used as a biological information input, where applicable (Supplementary Table **1**)  Supplementary Table 1
Genes (86): A2M, ABL1, ACTB, ADAM17, AP1M2, APBA1, APBB1, APBB2, APBB3, APOA1, APOE, APP, BACE1, CALR, CASP3, CASP6, CAT, CBFB, CDC37, CHRNA7, CRYAB, CTSD, DLG4, DNAH1, DNM1, EGFR, EXOC6, FLOT1, FOS, GFAP, GNAO1, GRB2, GSK3A, GTF2F2, HSD17B10, HSP90AA1, HSPA8, IFIT3, JUN, KLK6, MAP3K5, MAPK8IP1, MAPT, MARK3, MARK4, MAST1, MBP, MDM2, MED12, MED4, MYH9, NEFL, NF1, NGFR, NSF, NUMB, PASK, PCBD1, PDIA3, PGAM1, PIN1, PPIA, PRAM1, PRNP, PSEN1, PSEN2, RNF32, SHC1, SHC3, SLC40A1, SNCA, SPTAN1, STXBP1, TAF9, TGFB1, TGFB2, TIRAP, TMEM216, TNFRSF21, TP53BP2, TPD52L2, TUBB, UCHL1, XRCC3, YWHAZ, ZFC3H1

Column: 41598_2021_83892_MOESM5_ESM.xlsx-Table_2A-Predicted_ortholog_mapping_for_the_APP_and_Tau_network_from_the_Amyloid_Interactome_dataset
Caption: of AD. Three pairs of networks were assembled and compared via GNA (Supplementary Table **5**)  Supplementary Table 2
Genes (54): ABL1, ACTB, ADAM17, AP1M2, APBA1, APBB1, APBB2, APBB3, APP, CALR, CAT, CDC37, CHRNA7, CRYAB, CTSD, DLG4, DNM1, EGFR, EXOC6, FOS, GNAO1, GRB2, GSK3A, GTF2F2, HSD17B10, HSP90AA1, HSPA8, MAP3K5, MAPT, MARK3, MARK4, MAST1, MED12, MED4, MYH9, NSF, NUMB, PCBD1, PDIA3, PIN1, PPIA, PSEN1, PSEN2, SHC1, SHC3, SLC40A1, SPTAN1, STXBP1, TAF9, TP53BP2, TPD52L2, TUBB, UCHL1, YWHAZ

Column: 41598_2021_83892_MOESM5_ESM.xlsx-Table_2B-Rejected_predicted_orthologs_for_the_APP_and_Tau_network_from_the_Amyloid_Interactome_dataset
Caption: of AD. Three pairs of networks were assembled and compared via GNA (Supplementary Table **5**)  Supplementary Table 2
Genes (24): ACTB, BACE1, CASP3, CHRNA7, CRYAB, CTSD, DNAH1, DNM1, GNAO1, HSP90AA1, HSPA8, MAPK8IP1, MYH9, PDIA3, PPIA, PSEN1, PSEN2, SLC40A1, SPTAN1, TGFB1, TGFB2, TMEM216, TUBB, YWHAZ

Column: 41598_2021_83892_MOESM5_ESM.xlsx-Table_2C-Unnamed_5; 41598_2021_83892_MOESM5_ESM.xlsx-Table_2C-Unnamed_6
Caption: of AD. Three pairs of networks were assembled and compared via GNA (Supplementary Table **5**)  Supplementary Table 2
Genes (153): ACTN1, ACTN2, ACTN3, ACTN4, ADAM10, ADAM17, ALDOA, ALDOB, ALDOC, AMPH, ANO8, APBA1, APBA2, APBA3, APBB1, APBB2, APBB3, APH1A, APH1B, APLP1, APLP2, APP, BIN1, BIN2, C9orf72, CALU, CAMK1, CAMK1D, CANX, CDK5, CLGN, CYRIA, CYRIB, DNAJC3, EGF, EML1, EML2, EML3, EML4, EVA1C, F12, F2, FAM20A, FAM20C, FBN1, FBN2, FBN3, FERMT1, FERMT2, FERMT3, FUCA1, FUCA2, GRIN1, GRN, GTPBP2, HABP2, HGF, HGFAC, HSP90B1, KIF1A, KIF1B, KLC1, KLC2, KLC3, KLC4, LAMB1, LAMB2, LRFN1, LRFN3, LRRC26, MAP2, MAP4, MAPK8IP1, MAPK8IP2, MAPT, METAP2, NAE1, NCSTN, NPDC1, NUCB1, NUCB2, OLA1, P4HB, PDIA6, PER1, PER2, PER3, PLAT, PLAU, PNCK, PNPLA2, PNPLA3, PRKACA, PRKACB, PRKACG, PRKCSH, PRKX, PSEN1, PSEN2, PSENEN, PTPA, QSOX1, QSOX2, RCN1, RCN3, SCCPDH, SDC1, SDC2, SDC3, SDC4, SERPINA5, SERPINB1, SERPINB11, SERPINB3, SERPINB4, SERPINB5, SERPINB6, SERPINB8, SERPINB9, SERPINC1, SERPINE1, SERPINE2, SERPINI1, SERPINI2, SPARC, SPARCL1, TMEM132A, TMEM132B, TMEM132C, TMEM132D, TMEM132E, TMPRSS15, TMPRSS9, TOR1A, TOR1B, TOR2A, TUBA1A, TUBA1B, TUBA1C, TUBA3C, TUBA3D, TUBA3E, TUBA4A, TUBB, TUBB2A, TUBB2B, TUBB3, TUBB4A, TUBB4B, TUBB6, VAC14, YWHAB, YWHAZ

Column: 41598_2021_83892_MOESM5_ESM.xlsx-Table_2D-Unnamed_5
Caption: of AD. Three pairs of networks were assembled and compared via GNA (Supplementary Table **5**)  Supplementary Table 2
Genes (114): AMIGO3, ANO10, CAMK1G, CAMK2A, CAMK2B, CAMK2D, CAMK2G, CAMK4, CDK1, CDK2, COCH, COL12A1, COL14A1, COL20A1, COL6A3, COL6A5, COL6A6, COL7A1, CRB1, CRB2, EML5, EML6, EYS, GTPBP1, HSP90AA1, HSP90AB1, ISLR, ISLR2, KIF13A, KIF13B, KIF1C, KLC1, KLC3, KLC4, LAMB4, LPA, LRFN4, LRIT1, LRP1, LRP1B, LRRC24, LRRC26, LRRC4, LRRC4B, LRTM1, LRTM2, MATN1, MATN2, MATN3, MATN4, MST1, NOTCH1, NOTCH2, NOTCH3, NOTCH4, NPHP3, NTN4, PDIA3, PDIA4, PHACTR2, PLG, PNPLA1, PNPLA5, PRKACA, PRKACB, PRKACG, PRKX, PSEN1, SERPINA1, SERPINA10, SERPINA11, SERPINA12, SERPINA2, SERPINA3, SERPINA4, SERPINA6, SERPINA7, SERPINA9, SERPINB1, SERPINB10, SERPINB11, SERPINB12, SERPINB13, SERPINB2, SERPINB3, SERPINB4, SERPINB5, SERPINB6, SERPINB7, SERPINB8, SERPINB9, SERPINC1, SERPIND1, SERPINE1, SERPINE2, SERPINE3, SERPINH1, SERPINI2, SFN, SORL1, TMPRSS2, TOR3A, TOR4A, TUBA4B, TUBA8, TUBAL3, TUBB1, TUBB8B, VIT, VWA2, YWHAE, YWHAG, YWHAH, YWHAQ

Column: 41598_2021_83892_MOESM5_ESM.xlsx-Table_2D-Unnamed_6
Caption: of AD. Three pairs of networks were assembled and compared via GNA (Supplementary Table **5**)  Supplementary Table 2
Genes (117): ACTN4, AMIGO3, ANO10, APBA2, CAMK1G, CAMK2A, CAMK2B, CAMK2D, CAMK2G, CAMK4, CDK1, CDK2, COCH, COL12A1, COL14A1, COL20A1, COL6A3, COL6A5, COL6A6, COL7A1, CRB1, CRB2, EML5, EML6, EYS, GTPBP1, HSP90AA1, HSP90AB1, ISLR, ISLR2, KIF13A, KIF13B, KIF1C, KLC1, KLC3, KLC4, LAMB4, LPA, LRFN4, LRIT1, LRP1, LRP1B, LRRC24, LRRC26, LRRC4, LRRC4B, LRTM1, LRTM2, MAPT, MATN1, MATN2, MATN3, MATN4, MST1, NOTCH1, NOTCH2, NOTCH3, NOTCH4, NPHP3, NTN4, PDIA3, PDIA4, PHACTR2, PLG, PNPLA1, PNPLA5, PRKACA, PRKACB, PRKACG, PRKX, PSEN1, SERPINA1, SERPINA10, SERPINA11, SERPINA12, SERPINA2, SERPINA3, SERPINA4, SERPINA6, SERPINA7, SERPINA9, SERPINB1, SERPINB10, SERPINB11, SERPINB12, SERPINB13, SERPINB2, SERPINB3, SERPINB4, SERPINB5, SERPINB6, SERPINB7, SERPINB8, SERPINB9, SERPINC1, SERPIND1, SERPINE1, SERPINE2, SERPINE3, SERPINH1, SERPINI2, SFN, SORL1, TMPRSS2, TOR3A, TOR4A, TUBA4B, TUBA8, TUBAL3, TUBB, TUBB1, VIT, VWA2, YWHAE, YWHAG, YWHAH, YWHAQ
